Source: Rummagene, which extracts columns of genes from supplementary tables. Genes are given as human symbols even where the study used another organism, and not in the table's order.

Genes (7): GBP7, GBP4, GBP1, GBP6, GBP2, GBP3, GBP5
Column: 41594_2025_1522_MOESM8_ESM.xlsx-Fig_6-Average_normalized_counts_corresponding_to_Fig_6b_-_E2_bait; 41594_2025_1522_MOESM8_ESM.xlsx-Fig_6-Average_normalized_counts_corresponding_to_Fig_6b_-_CH-C_bait

Paper: PMC12263432
